Paper: PMC11591799
Gene lists read by software from the paper's tables and supplementary files (Rummagene). Names were converted to human gene symbols, whatever the organism studied; row order is not kept.

Column: brainsci-14-01085.nxml-Table_1-Gene
Genes (7): ARSB, ARSK, GUSB, HYAL1, IDS, IDUA, VPS33A
